Paper: PMC5396071
Gene lists read by software from the paper's tables and supplementary files (Rummagene). Names were converted to human gene symbols, whatever the organism studied; row order is not kept.

Column: srep09465.nxml--Tumourigenesis
Caption: common in both settings implying a potential linkage between the two genotypes in ccRCC (**Table 2**)  Changes in phosphorylation of proteins in renal clear cell carcinoma with VHL or SETD2 mutation, computed using TCGA KIRC dataResidueantiCHEK1RPS6KA1EIF4EBP1RB1EGFRproPRKCACHEK2PRKCDYBX1JUNRAF1RPS6KB1
Genes (12): YBX1, RAF1, EIF4EBP1, CHEK2, RPS6KB1, RPS6KA1, RB1, CHEK1, PRKCA, EGFR, PRKCD, JUN
